Source: Rummagene, which extracts columns of genes from supplementary tables. Genes are given as human symbols even where the study used another organism, and not in the table's order.

Genes (1419): ITGB1, ATP2B4, NPL, PDE3A, ARL3, CR1L, RAB31, PPM1F, NLGN3, RPS16, NAT1, ACE, POLR2E, NRCAM, NLGN2, ERMP1, GPM6A, UBXN1, RPL28, SLC2A3, ENPP2, ALDH16A1, MTDH, MTA1, CAPN8, EDC4, MYO9B, TRMU, RNMT, MTR, GHITM, SSR4, PLAT, SNAP25, MITD1, HSPA14, NUP85, EIF3D, ARHGEF2, GMPR, KCNA6, LRRC8A, BECN1, SS18L1, ABCA2, TANC1, PKIA, EEF1G, HNRNPA1, CDK17, PCNP, RPS19, CDC5L, SCFD1, RBP1, RPS20, PAF1, AGA, NRDC, DDX25, KCNC4, CAPN5, SMPDL3A, GRIA4, FADS2, RPL10A, NOL3, SELENOS, SPON1, ADD3, GPHN, CYP7B1, FRRS1L, ASS1, SLC14A1, FLOT1, PRKAR2B, PDE1B, PRRC2A, TOR1AIP1, IDH2, TM9SF4, CACNA2D3, TMED9, SNRNP200, AQP4, AKAP7, ACADL, TMEM11, CST3, EXOC6, F12, TTYH1, IDE, XPNPEP3, MLEC, NF2, ATAD1, ASCC3, JUND, SBDS, SLC27A1, RNPC3, ZNF622, HMGCS1, ERBB3, SLC2A13, CSNK2B, ANPEP, ACY1, AS3MT, HMGCS2, RPAP3, ELP5, CPT2, DPP7, LMAN1, GBA2, AKR1E2, UGT8, TSPAN5, ATAD3A, NFKB1, PBXIP1, PTGDS, AASDHPPT, CAV1, RMDN3, PSMB5, CSPG4, PTDSS2, MYO1D, VPS35L, TAGLN, FAH, TMEM43, SYNPO, MORF4L1, RPL27, KRT5, TAOK3, TSLIG3A, PPP1R14A, FHIT, KIF5C, ACADM, ABHD1, HMGCR, EIF6, MICALL2, HSPB1, SLC25A20, SDF4, UQCRC1, NAMPT, NIBAN1, ATG7, VPS52, VAC14, AACS, NAXD, CDV3, KMT5B, GGPS1, RPN1, SLC6A17, SLC40A1, SPARCL1, TMEM106B, GMPPA, ATP9B, GTF2F1, DNAJC16, PIK3R1, GCC2, CCDC90B, VTI1A, HEXIM1, STX7, RPS11, CDC123, ABHD10, ZW10, STAM2, SYNGR2, YIPF1, TNFAIP1, SORT1, TXN2, TOMM34, PLP2, PSMC4, PLD1, PNP, NAA11, COPB2, ACADVL, VPS25, RPL7, PSAP, LRPAP1, JPT1, NDUFS2, NAPRT, SCG2, PRRT2, TAGLN2, ERMN, CYBC1, GRIA2, F2, SREK1, AQP1, SYNRG, DYNC2H1, PLAAT3, GORASP2, TXNDC9, CA1, PEX14, DES, USP54, SMC3, LMNA, BSPRY, SLC4A8, OPLAH, FARP1, YBX1, NUP98, INPPL1, TAOK1, SNAP23, RBMXL1, FAM3C, TBCEL, COX7B, CDC73, LETM1, HRAS, ALDH1A2, AHI1, CORO1A, NUCKS1, NADK2, APMAP, VPS33B, PDS5A, CCDC91, RABGGTB, PDE1C, HDGFL3, EPHX1, PRPSAP2, MICU1, EPHA3, PIP4P2, BMERB1, LAMB2, EIF3A, EBAG9, RPL18A, PTPRC, ILK, MRPL41, DCTN4, RARS1, SV2A, EIF2S1, CLPX, PSMC2, AP3M1, ENPP3, ZWINT, BMPR1A, AKAP8, ARPC1A, RPS10, RPL35A, FXYD1, STX12, VPS26A, MVD, USO1, EMD, PFN1, FSTL1, TMEM109, PLGRKT, HK2, OGFR, NDFIP1, NPTN, CCDC43, TM9SF2, NFIA, RETSAT, BAG6, PHGDH, STIM1, PSIP1, PDLIM2, ERAP1, SLC6A13, ERO1A, GDAP2, APC, ACBD6, ASNS, NACC1, RENBP, DESI2, PHLPP1, NHERF1, DDX39B, ATP2B1, AGPS, APBB1, CD38, EXOSC9, ARHGEF37, SDC2, SLC6A1, NISCH, NUCB2, FKBP8, PCDH8, CTBP1, CDKN2AIP, CCDC81, FTSJ3, PTGIS, CDK5RAP3, DDX46, VIPAS39, SLC12A5, ATP2A3, NELL2, PPT1, PECR, TOMM22, RPL14, ADCYAP1R1, PLBD2, ABHD6, MTFR1L, RASA3, ISYNA1, NUDT3, JAKMIP1, PDCL3, TDRP, NF1, ACAA1, SLC4A10, FEN1, SAFB, SSU72, SET, CYB5R2, MADD, OBSL1, PTP4A1, CDC50A, SSR1, ITPKB, STX8, MAP3K7, GOLGA7, PEX5L, DHODH, S1PR5, ETFDH, EPN2, RNPS1, SH3GL3, NACC2, BCAM, SLC7A2, CLCC1, HSD17B4, BZW1, USP15, SGSM3, LGALS8, NUDCD2, EXOC4, CHP1, GAB2, GOLPH3, RPN2, NUP107, YIPF6, PRNP, GOLGA2, VWA5A, CNTN2, ABCF1, CLVS1, RBM4B, GJA1, RAI14, RPL13, USP10, GTF2I, AARSD1, ROCK1, PRRC1, SLC12A7, IK, RPL12, ECSIT, ATP1A1, PDS5B, RPS8, PTGR2, PPFIA3, DNTTIP1, ANXA1, RTKN, QKI, RABEP2, HSD17B11, PKN1, NAP1L5, ALPL, PITPNM1, RPL30, NLGN1, MAG, CPQ, RPL35, CTNNBL1, MYL9, ANXA3, CAMK2B, RASGRP2, ACOT8, UCHL3, CREBBP, SFXN5, EZR, BRCC3, EFEMP1, ACBD3, VLDLR, EEF1D, XAB2, STMN4, ITGB4, FBXO6, GRIA3, TMPO, TP53I11, AIF1, SLK, MYADM, CTNNB1, CPD, UBL4A, EHD2, GRK6, MYO1C, ARFGAP3, ARMC10, RNF123, LEPROT, OSCP1, NUP155, FAF1, NAT2, AGPAT4, ASAH1, LPAR1, ARFGEF1, AKT3, PCSK1N, HNRNPF, PLEK, PYROXD2, LYPLA1, ADNP, CCDC47, CHKB, NEO1, TPD52L2, FDFT1, MVP, ACAA2, PCYT2, CPT1A, SLC8A1, TNR, SHROOM2, WDR77, EIF2B5, RIC8A, TES, IQSEC3, RNASEH2A, SPR, PGAP1, APLP2, CA2, DHX30, KIF1B, EXOC8, CALCOCO1, SMU1, SLC1A3, ATRN, MSN, TMOD1, MYH9, CYLD, GOLIM4, KIRREL1, RPL18, KLC1, PIP5K1C, OAT, RPL15, DDOST, EPHA5, DCUN1D3, MAGI1, KHDRBS1, PSEN1, MID1IP1, ARL6IP5, GPR37, TMEM165, VTI1B, CLDN5, RPL6, PKLR, RUVBL1, SARNP, CRYZ, PARD3, TSC22D1, RER1, VARS1, PDXP, CAP2, PDE2A, LAMP1, RPL7A, RPS28, FTH1, RPS18, MXRA8, NR3C1, ARFGEF2, NUDT5, AMPD2, XRCC1, MARCKSL1, GPD2, ITPR3, LBR, SCRN2, PRKCI, CRYL1, ARL2, RPL3, ATP2A1, SEPTIN5, PDLIM4, BCL2L1, ABCF3, DAB2, CSRP1, TIMM10, ARHGAP17, LYSMD1, SAR1B, PDE4B, ATP1A2, SLC30A1, ADA, PLCL1, MT-CO2, SAE1, NME7, NUDT2, SEPTIN9, RACK1, BZW2, PTTG1IP, SNX15, EIF3B, ARHGAP35, DDX39A, TMEM186, F13A1, STAT5A, SDC4, RALB, STXBP2, SLC4A2, SLC6A6, REXO2, ACSBG1, CRKL, NRP2, CAND2, VGF, KRT13, GFAP, SRCIN1, PHLDB1, COL1A1, KIFBP, EIF2B4, KYAT3, COPG1, LZTFL1, ZNF830, ELP1, NOTCH2, CUL3, PIGS, CLEC10A, ARCN1, SNN, FAAH, TIMM44, RNH1, HSPBP1, EDF1, UNC5B, VPS29, CMBL, SLC25A46, TMEM38B, HSDL2, CHM, HNRNPM, VMP1, GAK, CCDC93, RPH3A, SSBP1, PRKRA, GYPC, COPG2, PPP2R2A, RILPL1, APEX1, GJB1, HSPB8, LIN7B, EIF3C, RPL22, TFRC, HNRNPH2, GNA12, ITPR2, SCPEP1, PRMT1, HLF, SLC1A2, PLCB4, RBP4, SMC1A, APBA1, MPDZ, SELENBP1, MPRIP, DOCK9, CD44, SLC28A1, EIF1AX, PARVA, STAT5B, CDK9, ADAM17, DHCR7, PDE5A, ETF1, FGFR1OP2, FGD4, ADGRL3, HAGH, RASA2, ITM2B, PLA2G6, TARS1, APP, PEPD, PENK, MCCC1, AKAP1, GBP2, GNB4, TTC39B, POR, WDR91, KRT19, FABP7, EI24, MOG, CDC42BPA, KCNA2, SMIM13, RBMX, ICA1, MRI1, GALE, EIF3H, MYG1, SYN3, GSTA1, RAD50, SIPA1L2, MRPL24, NAXE, MRC2, LRPPRC, CAPRIN1, EXOC3, RPS9, BCAT2, WNK1, PON2, OCIAD1, HDGF, FBXO3, SLC16A1, LZIC, YES1, PHAX, RPS21, TSG101, UFSP2, SCAMP5, ITPR1, PSMD1, THOC6, IL6ST, CAMKK2, MEMO1, ACBD5, MEA1, LDLR, NOP58, PRPF6, RPS2, FLOT2, CC2D1B, DARS1, ZC3H18, PTK2, MYO9A, PCOLCE, NCAN, LIMD2, CDC42EP1, PF4, HSPA1L, ARFIP2, THNSL2, HOMER1, TRIM28, NDRG4, CYP51A1, GPR17, RAB12, CLNS1A, NENF, CC2D1A, ATL3, MFN2, COQ9, NONO, DDR1, RPL31, ADRM1, CABP1, ARL2BP, NBN, TAX1BP1, ACSL1, RASSF2, EPDR1, AKT1, FMO1, SUB1, NQO1, SERPINA6, NTN1, FNBP1, GRK2, ABI1, ARAF, PEX19, TIMM13, SORBS1, MICALL1, RAB4A, JAM3, ENTPD2, SF3B4, EMC8, ACOX1, NCLN, TPRG1L, CACNA2D1, PDCD10, EIF3G, PHACTR3, ADAM10, LAP3, PCNA, MAGED1, ATP1B3, PNPLA7, GATM, GRIPAP1, M6PR, NDEL1, CRELD2, GNAQ, RPL13A, NDE1, CIAO3, HDAC4, ASPA, RGS6, NDRG2, CIRBP, CRNKL1, MORN4, GSTK1, SCP2, SYT2, ATP1B2, DCPS, PPP1R9A, LRRC4B, CFAP36, S100A4, CRBN, AMPD3, MCAM, CDH6, TRAP1, CASP3, OS9, CACNA2D2, DKC1, ATP5PF, CTPS2, SCAMP1, MCCC2, AK2, TPRN, OPTN, SIGMAR1, EIF2S3, FXR1, SIRT2, SPARC, ATP6V1F, DNAJA1, GOLGA5, SQLE, PTDSS1, NLN, PTPRZ1, AIFM1, FXYD7, DNAJC8, MT-ND5, PARP1, FAF2, PDZRN3, LRRC8D, THRAP3, RPL5, GFER, CAT, BKGD, LACTB2, SLC38A1, EPHB1, GALNT1, NDRG1, BABAM1, CAMSAP1, NFS1, SAMM50, KAT7, LCAT, ARRB2, UQCC2, ATP12A, WASHC1, SQSTM1, PLEKHD1, GPD1, SERINC1, SMARCA4, PIP5K1A, SIKE1, HADH, GSTM3, ASL, TMEM214, RPS5, GPX4, GRK3, BCAN, STX6, RPL4, MRPS26, SCAP, P4HA1, SPG7, STN1, SNX1, NUCB1, PADI2, ACSL3, ARHGEF1, STX2, RNF114, MGST1, STRN, SYNJ2, BBS2, PDPN, SERPINH1, DDX21, GSTA5, SANBR, SLC20A2, IL1RAP, S100A6, SH3GLB1, CDH1, CRIP1, PRPF19, BUD31, LTBP1, CLIC4, TPR, AIMP2, PSMD13, TSPAN2, ALDH6A1, PSMB9, KIAA1191, FYN, CHCHD4, VPS28, PSMC1, SLC4A1, NUCLEOLIN, THTPA, NIBAN2, RPL17, PRKCE, GALM, CRK, NOLC1, PAG1, NPLOC4, TST, LLGL1, ANTXR1, PIR, CTSV, GUCY1B1, ANXA4, CD81, GGT1, INPP5D, AOC3, PHYHD1, NECAP2, PRKCG, SRGAP2, OPA1, CLSTN1, SLC44A1, USP4, CYB5R1, TMED2, ACAP2, CHGB, OSGEP, CAPG, SERPING1, MT-ND3, TSC2, PES1, CRYAB, CDC26, CPOX, RPL19, CAVIN1, SGPL1, NDUFV2, GSTM1, RPL23, SSB, MAN2A1, ABHD17B, STAT3, PPP1R1B, CLDN11, PPP1CA, SUCLG1, EIF4E, ESAM, LRRC41, ABCB8, OXR1, FHL2, RGS7, FARSA, SLC12A4, PTPRF, CD82, PRKACB, FEZ1, PCLO, C12orf43, CFAP418, ACADSB, FNTB, GMPS, RPS14, GAD2, MSH2, MYO1B, FAM131B, MINK1, LSS, SFR1, WLS, SCN2B, NPM1, NDUFAF7, YKT6, EML2, COX4I2, CYGB, GGT7, BCAS1, RMDN1, BBOX1, PLLP, PUF60, PGRMC2, MAST1, PCYT1A, SLC4A4, SNX16, UBE4A, FA2H, GNAI3, PTPRA, RPS3, MCRIP1, LETM2, PCCB, MPST, JUP, VWF, FTO, RPS4Y1, EMC2, ABCC1, ARHGEF11, HIBCH, PSMD11, PLCD1, KRT18, GALNS, HINT3, VAMP7, ACSF2, SEC11C, NHERF2, POLE3, ZC3HAV1, PPP2R2C, ENPP1, HERC4, HAT1, ALDH2, PITPNB, SEPTIN8, SLC29A1, ATP2B3, STX1A, RAB4B, SMNDC1, SEPTIN10, NCBP1, PSMD9, ARPC1B, TRARG1, VCPIP1, NXF1, LONP1, SLC9A1, LRRN1, DLG1, EIF2B3, UBTF, CNN3, MAOB, SOD1, PDLIM5, INTS14, PIP4K2A, RBM10, PPP1R2, SLC6A9, PRUNE2, STX4, GLTP, SLC2A1, CADM4, CNBP, RAB9A, UNC5C, NUDT9, ENPP6, GFPT1, SYT1, PRPS2, SFXN1, CEP41, BSG, RETREG2, SIRPA, HAX1, HADHA, USP7, EIF3I, MOBP, PPM1E, ARMC9, YBX3, CHID1, SLC12A9, ELP2, CADM2, VPS33A, GOLGA4, ZFAND6, ATP2B2, ACADS, PTPN23, KLC3, MATR3, PRPS1, GPR37L1, CRABP1, SNX3, ALDH4A1, DAPK3, RBM8A, GCLC, MLYCD, CLYBL, IFT81, CADM3, MYH11, PDIA4, CKM, IVD, KCNIP4, NUP153, PRKAR1A, COPB1, RPL10, CSPG5, PMPCB, RPL26, SCARB2, NFASC, KRT8, GLG1, CNNM4, GNL1, GJC2, SEC13, SORBS2, RPS27L, PDP1, ZFR, GGCX, APOD, MACROD1, MACROH2A1, SLC4A3, HP1BP3, RHOB, KLC4, PIK3C3, C19orf25, MSRA, RALGAPB, PANX1, CYB5R4, SIRAL1, PPP3R1, CCS, DNAJC5, ARPC5, HTT, FUT8, ABHD17A, ACTN1, SYNGR1, TPCN1, NUP93, GPAM, RASGRF1, NTM, PANX2, PPP4R1, CLCN7, PJA2, DCX, RPL24, C18orf32, HDHD2, WASF1, SRSF2, PPP1R11, GNA13, RABAC1, ATCAY, ACO1, DPP4, PSMB4, HCN2, WDR7, SLC7A5, ARFGAP2, NCBP2, CDH2, CNTF, CFDP1, PHACTR1, SART1, SRP54, NUP62, PIK3R4, UBA5, IL23A, CMAS, ZFAND5, MECP2, MAGI3, EIF3E, CTSD, CNOT9, ACOT2, GNAS, KIAA0930, TECPR1, XPO1, RPS26, MESD, AK3, MYO1E, NMRK1, EPS8, CD2AP, RAP2B, H2AZ1, GRPEL1, GTPBP1, JPT2, UQCRHL, APRT, HNRNPA2B1, FAHD2B, ETFA, UFM1, CHCHD6, VIM, FMR1, RHOT2, PPP1R9B, GLUL, CNP, FAM162A, ADAR, ALDH1L1, ALAD, CASK, KIF1C, GDA, LGALS3, COMT, KIDINS220, AFDN, NUP35, CRELD1, SLC8A2, PRP4K, CNNM2, SLC6A11, ECI1, NASP, COLEC12, SCG5, ABCD3, SNPH, LMNB1, RBBP7, RPL9, ITPKA, SCN3B, CPPED1, MECR, CYB5A, FARS2, EIF5B, NSDHL, TSC1, PSMB7, P3H1, TXNDC12, GRN, RPL21, DYNLT1, ENPEP, MAN2C1, CAVIN2, PCYT1B, USP19, SGTB, RPS7, ARHGEF7, ARRB1, AAGAB, CIB1, PEX6, UNC119, NTRK2, ALDH3A2, FUBP1, CSK, RPLP0, GUCY1A1, MAPK12, DDX4, HDGFL2, NDUFA10, PICALM, SCYL1, PSMC3, SRSF9, CTTNBP2, CALU, CPSF7, ATP6V0A1, PKN2, ABCB7, RPS6, UBA3, FAR1, LRRC59, RPS24, RPL11, CCDC22, GOLPH3L, AGRN, PPP4C, PPP3CB, RPSA, CTBP2, GNA11, KHSRP, SEPTIN3, PLA2G4A, ADCY5, KRT15, AKAP6, RPS6KA1, ILF3, MPP7, MEN1, NDUFS4, LTA4H, NIT2, OPCML, FAM234A, SARAF, NID2, SLC38A3, ITGA1, SMPD2, MAP1S, GPSM1, PSMC5, GDPD1, PSPC1, CXADR, RPS27, SDC3, EXOC5, CNTNAP1, CDH20, DLGAP3, SLC7A1, CLCN2, CD151, KCNJ10
Column: NIHMS1537431-supplement-3.xlsx-Data_Figure_4B-Data_from_Figure_4B
Caption: detected in the ON transportome but not in the total ON proteome (Figure 4B; **Table S2**)

Genes (642): RTN4, CAP1, CAPNS1, ACTG1, COL1A2, VCAN, GPS1, YWHAQ, RHEB, RAB6A, SYNJ1, HPX, ALDOC, THY1, ARF3, HINT1, MYH10, TUBB, ARF1, ACTA2, PPP5C, ATP5PB, ACTB, PYGB, PSMD2, CCT5, NCALD, PDIA3, PLS3, ALDOA, GPX1, ATIC, GAPDH, SEPTIN11, PGK1, CPLX2, RAB1A, RTN1, TWF1, HP, CDC37, STOML2, PSME2, GNB5, SACM1L, PVALB, DNAJB6, PTPN11, CBR1, SLC25A4, NEFH, ARL8B, SNCA, SPTBN2, CFI, UQCRC2, PRPH, TKT, PFKP, NAP1L4, TUBA4A, GSTO1, UGGT1, TTC39C, HSPD1, DNM3, NEGR1, ALDH5A1, EXOC2, TRIM2, PSMB2, ACTC1, ESYT1, ACO2, GDI1, SFXN3, CSDE1, CS, HMOX2, RABGGTA, CACNB3, GLRX3, ENOPH1, PC, UBE2N, NRAS, DLST, QDPR, SLC25A5, SUGT1, GLUD1, MYL12B, ALCAM, HK1, CACYBP, IMMT, DLG4, EHD1, EMB, PGRMC1, ALB, HSPA4, EIF4A3, HSPE1, CCT2, IDH1, GRB2, AARS1, CNDP2, ST13, UBA1, RAB8A, ACTN4, C1QBP, ATP5F1C, NEFL, SUMO2, WDR44, CLIP2, SCRN1, SERPINA1, ACLY, DYNC1LI2, IGBP1, RAB10, PCP4, RAB7A, OSBPL1A, DLD, PHYHIPL, PFDN2, MARK1, EIF4H, DNM2, SND1, EEF1A1, STXBP1, EIF3J, ACAT1, ARHGDIA, ACAT2, PAICS, VAPB, ABAT, PCCA, HPCA, PPP2CA, DDX1, ADH5, CALB1, AHCY, PDPK1, EIF5, REEP5, SLMAP, LDHB, AFM, DBI, FGB, DYNC1LI1, YWHAH, SYT6, PAK1, FSCN1, HNRNPK, CLTC, PDHA1, EEF2, MAOA, AMPH, CSNK2A1, DYNLL1, SH3GL2, ACTR3, ANXA6, MAPK1, HSP90AB1, ATP6V1E1, TBCE, TXNL1, DDT, AAK1, NECAP1, TCEA1, LGALS1, CRMP1, PITPNA, COX5B, PSMA5, ACACA, LUM, TMOD2, PFKM, INA, DNAJB11, BPNT1, PRKCA, ATP5F1B, GSTP1, PRELP, OGA, DYNC1I1, HPRT1, MTOR, CAPN1, NME2, ITPA, XPNPEP1, ENO3, AKAP12, RAB3C, ALDH1A1, HYOU1, PACSIN1, ECHS1, LUZP1, MDH2, MDH1, CMPK1, EPN1, PLCG1, DLAT, AHSG, MAPT, DDAH1, BROX, TF, PRKAA1, PURA, RAN, CALR, SKP1, PFN2, GSK3B, RNPEP, CAPZA1, C3, FASN, ERP29, CAMK2G, GOT1, PAFAH1B2, EIF5A, CCT3, ATP5PO, PSMA1, TUBA1A, IDH3A, TUBB2A, ANXA2, RCN2, CRYM, EML1, MVK, COPS3, GIPC1, CANX, WDR1, KIF2A, H2BC1, FGG, TBCA, PPIA, MAP1A, RAB11B, SYP, ASRGL1, STMN1, AP2B1, IAH1, NEDD8, KIF5B, HDLBP, PELO, ATP5F1A, SDHB, CAMK1, RAB18, UCHL1, DNM1L, IMPACT, KRAS, PRKAR2A, CAND1, YWHAE, CLTA, AKR1B1, PACSIN2, APOH, HCN1, TRIP12, VCP, HADHB, HNRNPD, UBR4, GNAI2, SEC31A, NDUFA9, H3C6, ADD2, GNB2, BLVRA, CORO1B, PDXK, DLG2, HSP90AA1, PACS1, MPC1, TAGLN3, CHORDC1, WBP2, BAG5, RAC1, ACTR2, ADD1, ENO1, ABLIM2, PPID, ARF4, PPP1R7, SNCG, RAB8B, INPP4A, GDI2, FGA, TUBB4B, ROCK2, BCKDHA, ACTR1A, PREP, PRDX6, NDUFA5, TOLLIP, PRKCD, RAB2A, ATP6V1B2, CADPS, TECR, AKR1A1, RAB35, ATP1A3, NAPB, ARF5, PREPL, COPS4, RUFY3, GNAO1, CKB, NAE1, TUBB2B, PSMA6, PLP1, NCKAP1, MOB4, MPI, G6PD, CD59, DCTN2, EIF4A2, AP3M2, CFL1, RAB11A, VDAC1, METAP2, HBS1L, PDHB, UQCRFS1, BCAT1, GIT1, UBE2V2, ANXA5, MAP6, APOE, APOA4, WARS1, MAP2K1, TRIM3, SEPTIN7, DPYSL4, CLTB, CLIC1, ATP5F1D, ATP1B1, VAMP2, HPCAL1, GLS, SGTA, PSMA7, GNAI1, SPTAN1, CCT4, PRXL2A, PRKACA, PRDX2, PSMA2, DCPH1, MAP2, HSPA9, DYNLL2, AP2M1, PDIA6, GAP43, MAP4, STX1B, TUBB3, GSN, PRDX5, GSTM5, ALDH7A1, PRDX1, DBNL, KIF5A, VPS45, NDUFS1, ATG3, YARS1, NAP1L1, ARPC2, RAB21, NCEH1, DNAJA2, OLA1, GPI, SNCB, IDH3B, SLC25A3, CASKIN1, NSFL1C, PSMA4, MAPK3, IMPA1, DYNC1H1, SRPRB, PSME1, CAMK2D, CIAPIN1, PRKAA2, CYCS, SNX27, GOT2, MARK3, EEF1A2, PCYOX1, TTR, DPP3, P4HB, SYN1, AKR7A2, VDAC2, HIBADH, GABARAPL2, LASP1, CNTN1, TPP2, PGD, FHL1, PGM1, AIP, PDCD6IP, VAT1, RAP1A, VDAC3, RHOA, PPP3CA, ARHGAP44, ME1, CISD1, ACSL6, BLMH, STRAP, ENSA, ACYP2, ATL1, PALM, ALDH9A1, DPYSL5, PSMB3, FABP3, PEBP1, TOMM70, SH3GL1, VAPA, COX5A, RAB14, GNB1, PIP4K2B, HSP90B1, CAST, FIS1, ATP2A2, NAPA, CLASP2, CDC42BPB, DDAH2, SHTN1, HSPA8, EPB41L1, SH3KBP1, RIDA, SEC22B, CAMK2A, ERLIN2, YWHAZ, TXNRD1, RALA, PSMB1, NCAM1, FN1, GLOD4, PPIB, FKBP4, TPT1, HSPH1, RTN3, DNM1, DPYSL3, NUDC, ETFB, FETUB, ATXN10, AK1, BIN1, GCSH, DDB1, VAMP3, DPYSL2, PRKCB, TCP1, MAPRE3, ASAP1, ARFGAP1, PAFAH1B1, CDS2, SOD2, TXN, MTHFD1, MAPRE1, NCDN, OGDH, UFC1, ATP6V1C1, DCN, ATP5IF1, VCL, H2AC6, SDHA, YWHAG, HBB, HSPA2, CALB2, BGN, SLC3A2, PLCB1, RABEP1, UBXN4, OXCT1, EHD3, STIP1, SNAP91, COTL1, PLAA, PPP2CB, RAP1B, ERC1, NUDT4, FDPS, FH, CUL5, KPNB1, MYL12A, MTPN, DCTN1, PLG, PKM, COX4I1, PDAP1, PEA15, PTGES3, TALDO1, LSAMP, APOA1, STK39, AP2A2, SORD, MAP1B, GCLM, IDI1, PABPC1, HGS, DBN1, BRSK2, GC, CPLX1, ATP5PD, PHB1, GMFB, MIF, CAPZA2, PARK7, NSF, CAPZB, CLU, THOP1, PGAM1, ACTA1, PPM1A, TUFM, VSNL1, CAMKV, FABP5, VPS4A, PURB, LIN7C, CP, ENO2, MYO5A, SERPINA3, LXN, APEH, CAPN2, PI4KA, PRDX3, GSTM2, IST1, ACOT7, PHB2, PFKL, YWHAB, SLC25A18, LYPLA2, TIPRL, RTCB, PPME1, AP1B1, CDK5, EFHD2, TPPP3, RAB3A, RAD23B, PLEC, RAB3B, MAP2K2
Column: NIHMS1537431-supplement-3.xlsx-Data_Figure_4B-Unnamed_4
Caption: detected in the ON transportome but not in the total ON proteome (Figure 4B; **Table S2**)

Genes (136): PYGL, BRSK1, SULT4A1, TRAPPC10, KCNAB2, CD47, A2M, C11orf68, AP1M1, MARK2, NT5C3B, TSNAX, DRC11, RAB3D, UBE2D2, AP2S1, H2AJ, RAB26, ATP5MF, DIRAS2, EPB41L3, NANS, GSK3A, ADK, ATOX1, GLO1, MAP1LC3A, CSTB, GPX3, DCTN3, RAB43, COPS8, RAB3GAP2, SGIP1, AP2A1, CRYBB2, UBQLN1, ARG1, ATP6V1D, FKBP1A, NPEPPS, CNRIP1, CEP162, ABHD12, SUMO3, MPC2, DPP6, FKBP1B, HSPA12A, SELENOW, KIF2B, RASA1, PGLS, CHMP5, SH3BGRL3, SEC14L2, PHYHIP, KNG1, ATP6V1G1, ENTPD1, C9, CLN8, IGL, LANCL1, DCLK2, STK24, SNF8, NME1, HSPA5, THEM4, RAB1B, AGT, PGM2L1, GLRX, ITIH3, ATP6V1G2, PGP, TRAK2, OSBP, ATP5MG, UBC, H2AC25, S100A10, TPPP, UBE2M, BABAM2, CCT7, ITSN1, RANBP1, MGLL, IMPG1, RPS12, NQO2, PAK3, UBLCP1, MCTS1, NMT1, ADPRH, ARL11, STRN3, TRIQK, PPP2R1B, RPS27A, FKBP2, ATP6V1A, ARF6, TXNRD2, LIN7A, RIMKLB, YPEL4, HPCAL4, HSPA4L, MRPL11, ANK2, SCCPDH, NARS1, SUSD5, BCAP31, SIRT5, ACTG2, KIF21A, CISD2, STAMBP, L1CAM, KMT5C, CCT8, CRYBB1, MAP1LC3B, PNPO, TLN2, CHMP4B, CHST3, C4BPA, CHMP4C, ESD, UBE2D3
Column: NIHMS1537431-supplement-3.xlsx-Data_Figure_4B-Unnamed_8
Caption: detected in the ON transportome but not in the total ON proteome (Figure 4B; **Table S2**)

Genes (113): SACM1L, MAOB, HIBCH, CTNNB1, UBE2N, BIN2, ACYP2, PLEKHO1, NEGR1, PHB2, SV2A, LONP1, PPM1E, ARF5, AHCY, GPRASP1, OXCT1, ATP5MG, CALR, CD59, TUBA8, TUBA4A, DLAT, KIF5B, ARFGAP1, RAB26, HPX, ARF6, PSMD2, PRKAR2A, ECSIT, UBE2V2, MACROD1, ACSL6, ARF1, PSMB3, TXNRD2, ADGRE1, STOML2, MYO5A, MT-ND5, SEPTIN11, RAN, ATP5MK, AHSG, RAB43, NFS1, TPRG1L, ATL1, THEM4, ERC1, ARL11, MPC1, HADHB, MPC2, MADD, GNAI1, CDS2, SCCPDH, CLN8, PSMC2, VDAC2, IDH3G, RAB11B, NTM, NDUFA9, SCAMP1, RAB35, GCSH, DLST, FAHD2B, KAT6A, PAFAH1B1, APOA1, ECHS1, HINT1, ARF4, SAR1B, VAMP7, RAB1A, REEP5, ATOX1, LSAMP, SLC25A25, RAB1B, RAB14, ATP2A2, RAB11A, ARF3, MTOR, FGF12, GLRX, CCDC91, EMB, DCTN1, SBDS, FMO4, MSRB2, NDUFS1, PI4KA, ACSL1, TOLLIP, VPS29, PSMC3, ACSL5, STRN3, RAB3B, ASAH1, KMO, P4HB, RTN1, BCKDHA, MCCC1
Column: NIHMS1537431-supplement-5.xlsx-Data_Figure_6B-Unnamed_0
Caption: transported to LGN, and 122 proteins that are preferentially transported to SC (Figure 6B; **Table S4**)

Genes (197): NCKAP1, DLD, ATP6V0A1, CNP, SYP, YWHAB, COX4I1, THY1, ATP6V1B2, YWHAH, YWHAQ, PFKM, MDH2, NAPB, COX5A, HSPA8, GPI, AP1B1, VAMP3, GNAO1, IMMT, GSTP1, STX1B, STMN1, PC, MIF, SLC25A5, SFXN3, HSPA9, SUCLG1, YWHAG, PSMB1, FABP5, PGAM1, CLTB, VAMP2, PCCA, ATP5PO, PFN2, DCTN2, ENO1, PPIF, ACTB, VDAC1, NEDD8, PEBP1, VDAC3, ATP5PD, ACTG1, BIN1, GOT1, HK1, GDI1, ATP6V1E1, DPYSL2, SPTAN1, RTN4, VAPA, HPCAL1, NSF, CISD1, GNB2, CLTC, PDHB, SDHB, SYN1, ABAT, VSNL1, AKR1A1, CYCS, MDH1, RTN3, NME2, ATP1A3, SEC22B, PSMA2, PARK7, DNM1, PDHA1, TUBA1A, DYNLL1, AMPH, PCYOX1, FH, CALB2, NCAM1, MAOA, VAPB, ATP5PB, UCHL1, PLP1, TF, LDHB, SOD2, CANX, ENO2, ALDH5A1, ACTA2, FABP3, DYNLL2, RAB3C, CAMK2D, SUMO3, COX5B, SNCB, GLS, HIBADH, CADPS, SNCA, AP2M1, PACSIN1, CLIC1, PGK1, PRDX3, CKB, PSMB2, ST13, ANXA6, GLUD1, IDH3B, ARL8B, TUFM, RAB3A, UQCRC1, RAD23B, RAB2A, NCEH1, PFKP, SNCG, EIF5A, ACO2, YWHAE, SUMO2, ACAT1, ATP5MF, DYNC1H1, PPIB, HSPD1, AP2S1, SDHA, ATP5F1D, ACTA1, PDIA3, GAP43, UQCRFS1, G6PD, CLTA, EEF1A2, C1QBP, ATP5F1C, IDH3A, AP2B1, ALB, MTPN, PKM, ACTC1, ATP5F1B, UQCRC2, PITPNA, ATP5IF1, HSP90AA1, NAPA, PGRMC1, VCP, ALDOC, HBB, ACTG2, PRDX5, TOMM70, ATP5F1A, ATP1B1, GOT2, GAPDH, TXN, PSMA1, CS, GNB1, PPIA, PHB1, SLC25A4, BCAT1, NME1, DBI, DDT, STIP1, ALDOA, HSPE1, ADH5, ACOT7, AP2A2, ACLY, SLC25A18, MAP1B, CFL1, YWHAZ, OPA1, SLC25A3
Column: NIHMS1537431-supplement-5.xlsx-Data_Figure_6B-Unnamed_4
Caption: transported to LGN, and 122 proteins that are preferentially transported to SC (Figure 6B; **Table S4**)

Genes (213): ATP6V1E2, OPCML, NRAS, TAF3, MYL12B, DNAJA2, PPP2CB, DPYSL3, DHRS1, HSP90AB1, TPPP, ALDH6A1, APOD, ACTR3, PTPA, EIF3J, DNM1L, SYNJ1, KRT1, PSMA4, UBA1, MYL9, CAND1, PRKACA, IMPACT, RPLP1, GFAP, TMOD2, MAP1LC3B, TIMM10, BCAP31, UFC1, RPH3A, APOE, NUTF2, H2AZ2, RAP1A, COX6B1, RPN1, GRB2, PEA15, SYT1, EEF1A1, MAPT, JPT1, PFN1, CSTB, MYH10, ATP6V1A, DLG2, RAP1GDS1, HNRNPK, ATP6V0D1, PURA, FKBP1A, GSTM5, SUSD2, S100B, EPB41L2, HSPA4, NDUFAB1, TUBB4B, WDR1, SET, NSFL1C, SNAP91, LRPAP1, H2BC1, OLA1, ATP6V1C1, SYN2, PNPO, CISD2, NDUFA8, PPP3R1, HSPA5, DBN1, H2AZ1, PHYHIPL, LASP1, GIT1, TUBA1C, TST, EIF2S1, HSPA2, TBCA, PRDX2, RPS27A, MAP4, TUBB, S100A1, GDI2, VPS4A, PDCD6IP, CCT3, RAC1, DNAJC6, CNRIP1, ARHGDIA, SNAP25, TCP1, PFKL, FASN, ATP1A2, TOMM20, FSCN1, H2BC5, DYNC1I1, SLC1A2, HNRNPD, KRT14, MYL12A, CPLX2, CAMK2B, TTR, GMFB, H2BC11, CPLX1, PPP2R1A, H2BC15, NEFL, ATP6AP1, RPS28, RHOC, H2AC20, PTPRZ1, SCRN1, HSPA4L, PHYHIP, PSAP, H2BC9, ACAT2, RAB21, RAC2, PPP3CA, KRT5, PAFAH1B3, ANXA2, H2BC17, EEF2, ATG3, PRDX1, SUCLA2, DPYSL4, KRT76, SDHC, CRMP1, PSMD6, RAP1B, LGALS1, SEPTIN7, TKT, GLRX5, EFHD2, NUP62, RHOA, SH3GL2, MAP1A, SEPTIN5, NDUFV1, CAPZB, MAP1LC3A, KNG1, AAK1, NDUFS3, PAFAH1B2, WARS1, PPP2R1B, GLUL, NONO, PRDX6, ERMN, RANBP1, PPA1, CORO1A, VIM, UBC, FTH1, PLS3, INA, PPP5C, HNRNPA0, PDXK, PDE3B, CYB5A, NUCLEOLIN, ATP6V1D, PYGB, DENR, CAP1, PPP2CA, NDUFA12, DARS1, EPB41L3, PIN1, EIF4A3, TMA7, CUTA, SRPRB, UQCRHL, SKP1, ATP5PF, TUBB2A, TPPP3, SUB1, TUBB3, NAP1L4, MAP2, MAPRE3, HRAS, CACYBP, STXBP1, HCN1
Column: NIHMS1537431-supplement-5.xlsx-Data_Figure_6B-Unnamed_8
Caption: transported to LGN, and 122 proteins that are preferentially transported to SC (Figure 6B; **Table S4**)

Genes (771): NANS, AP2M1, MIF, HSP90AA1, KPNB1, PRDX3, ACTB, RTCB, PI4KA, ARG1, KIF5A, H2BC1, DNM2, GPS1, RAP1A, PSAP, NDUFA8, MYO5A, MRPL11, NT5C3B, PLP1, C9, SH3KBP1, ATP6V1B2, CLN8, ACACA, RASA1, CD47, GIPC1, OGDH, CAST, KRT1, NRAS, PPP2R1A, MYL12B, PHYHIP, AAK1, FKBP4, DHRS1, PIP4K2B, ATP5F1B, NDUFS3, NSFL1C, ATP5PO, ACTA2, SLC25A3, HSP90B1, CRYM, HBB, SH3BGRL3, IMPG1, CACNB3, CNP, RPN1, PDCD6IP, FGA, SEC14L2, ATP5MG, PELO, KRT5, EIF3J, PHB1, GLUD1, MYL9, C3, DNAJB6, PDIA3, MACROD1, CLTB, COPS4, MYH10, IDH3B, PLG, MAP6, PTPRZ1, PSMA4, DLAT, H2AC20, ATP6V0D1, DCN, PPIB, AKR1B1, ACSL5, SGIP1, ATP6V1G1, RAB21, ARF5, PAK3, AKR1A1, RAB35, AP2A1, MCCC1, FETUB, RAB3D, PFKM, SCAMP1, LGALS1, SEC31A, CORO1A, NAE1, ABAT, CKB, RTN1, PGRMC1, PPP5C, PDHA1, PSMA2, GLRX5, DBI, CCT8, ACTC1, ATOX1, KRAS, NSF, AP2B1, HP, CYB5A, AP1B1, PRXL2A, PACSIN2, LSAMP, CACYBP, PDE3B, GSK3B, HNRNPA0, PREP, NDUFS1, DYNLL2, ATP6V0A1, NAPB, GNB1, RPH3A, DCTN3, JPT1, PACSIN1, CLASP2, KRT76, MARK3, KAT6A, PPP3CA, RANBP1, GPX1, IDI1, ATP1A3, DYNLL1, HBS1L, RAC2, COTL1, BROX, KNG1, AHCY, ENTPD1, FTH1, GPI, IGBP1, BLVRA, EIF4A3, CHST3, ASAP1, EIF4A2, HSPA8, PLCB1, ATP6V1A, GNAO1, CS, HPCAL1, CDK5, CSNK2A1, LANCL1, ACTR3, CADPS, CAMK2A, DBN1, PTGES3, PHB2, SERPINA3, ABHD12, DPYSL4, SLC1A2, EXOC2, RAP1B, DYNC1H1, DDB1, GFAP, OLA1, MARK1, RAC1, CANX, PRDX1, PEA15, GLUL, GSK3A, ACO2, EFHD2, MPC1, KIF21A, H2AJ, RAB8B, AMPH, AGT, OPCML, C1QBP, PFN1, CAPZA2, BIN2, PLCG1, EPN1, ERP29, MAOA, FHL1, NQO2, NCAM1, PTPA, PGK1, FABP3, SCCPDH, HSP90AB1, CHMP4B, IMPA1, LONP1, APOE, PGLS, EIF2S1, PRELP, CP, PPIF, RAB11B, COPS3, OXCT1, SH3GL2, PSMC3, CAMKV, FGB, DIRAS2, DDAH1, ATP5F1D, ROCK2, DPYSL5, FMO4, HPCAL4, CISD1, GLRX, PGAM1, DDAH2, SDHB, GSTP1, ACTG2, PSMC2, APOA1, SEPTIN11, ENSA, NTM, IDH3A, PPM1E, CLTC, PPP2CA, OSBP, NCDN, H2AC6, SHTN1, PAFAH1B2, CALR, RPS12, ME1, PURB, PRKCD, PLEC, PC, ARL11, EIF5, ECSIT, ADH5, NEDD8, AARS1, DDT, H2AZ1, ACTN4, OPA1, CAMK2G, MTPN, SEPTIN7, FN1, NDUFA5, NDUFV1, CPLX2, H2BC11, FSCN1, ACTG1, MAOB, CUTA, CDC37, ARF1, REEP5, RUFY3, S100B, RPS28, NME1, RAB1A, MAP2, RHOC, DDX1, LUZP1, PRDX6, ALDH5A1, FGG, PLAA, CISD2, CHORDC1, CAPZB, DBNL, GLOD4, NFS1, PFDN2, EEF2, KMO, ARF3, BPNT1, NDUFA9, OSBPL1A, ALB, BRSK1, BAG5, ITIH3, H2BC17, NAPA, PACS1, GDI1, GDI2, PFKP, CAPN1, AFM, COL1A2, ATP6V1E2, NECAP1, ACLY, DLST, CYCS, NCALD, EPB41L2, RALA, CAND1, NEFL, CEP162, PSMA1, BCKDHA, SERPINA1, NPEPPS, BABAM2, BGN, SIRT5, GSN, GMFB, LIN7A, ACOT7, GC, HPX, AP2S1, S100A1, GCLM, CNDP2, HSPE1, DRC11, EPB41L1, HPRT1, KIF5B, PDXK, GAP43, FKBP2, ACTR2, DNAJA2, MCTS1, MTHFD1, GSTM2, PAK1, ALDOA, NEGR1, PSME1, NUP62, PAFAH1B3, ATP6AP1, RTN3, CRMP1, PGP, MDH2, EHD1, PSMD6, MAP1LC3A, RAB2A, MAPK3, PGM1, SGTA, SDHC, SLC25A4, ITPA, NAP1L4, KMT5C, PALM, EHD3, NCKAP1, CCT2, SDHA, PSMA6, SAR1B, ATP5PB, SEC22B, ATP5F1C, SEPTIN5, HYOU1, ARPC2, DYNC1LI1, PSMB2, PRKAR2A, ENO1, PSMB1, ADK, HDLBP, CRYBB2, RAB10, PARK7, HADHB, BCAP31, FGF12, CPLX1, RAB11A, EIF5A, HIBCH, PSMA7, ITSN1, L1CAM, ACAT2, PPP2R1B, ABLIM2, PPP2CB, ALDOC, RTN4, HINT1, EML1, PURA, HMOX2, MAPT, ANXA6, GCSH, ECHS1, ETFB, ENO2, LUM, LYPLA2, RCN2, SKP1, NCEH1, NARS1, NUTF2, CCT5, KCNAB2, GAPDH, RAB3GAP2, AP2A2, H2BC9, LXN, MOB4, MT-ND5, ALDH9A1, MAPK1, RIMKLB, CFL1, ASAH1, GLS, PRKACA, PRKCA, MAP1LC3B, RAB7A, EMB, CDC42BPB, CSDE1, CNTN1, CAPN2, RNPEP, GNAI2, H2AZ2, KIF2B, CFI, AK1, ERC1, ATP2A2, HSPA12A, ADD2, AKR7A2, PCYOX1, G6PD, PTPN11, APOH, PDIA6, DENR, ACAT1, CLU, IMPACT, ADPRH, CTNNB1, ATP1B1, ANXA2, GPRASP1, CLIC1, CAMK2D, DNM1L, CAMK2B, PIN1, SET, DCPH1, ERMN, ARHGDIA, ACSL6, PDHB, CALB1, PAICS, EEF1A1, PEBP1, C11orf68, SH3GL1, DYNC1LI2, DCLK2, ERLIN2, IGL, HCN1, ALCAM, MGLL, PSMA5, EPB41L3, DCTN2, ALDH7A1, INPP4A, HSPH1, OGA, ANK2, A2M, RHOA, HK1, CHMP4C, FH, DCTN1, RHEB, DPYSL3, PPME1, FKBP1A, CCT7, RAB3C, COX6B1, DPYSL2, RAB43, HGS, RABEP1, RIDA, CCT3, NAP1L1, PDAP1, NDUFAB1, HSPA5, PVALB, DNM1, GOT2, CLIP2, MAP1B, MAPRE3, CCT4, MAP1A, ACTR1A, ATP5PD, NMT1, SLC25A25, CAPZA1, PRDX5, CAP1, SLMAP, ACSL1, PFKL, AP1M1, GLO1, SACM1L, P4HB, LRPAP1, MYL12A, CHMP5, MARK2, PABPC1, HPCA, PRKCB, KIF2A, RAD23B, HSPA4, MDH1, CAMK1, PDPK1, ATP6V1D, ATG3, GSTO1, BLMH, ATP5IF1, FKBP1B, FABP5, H2AC25, ADD1, SCRN1, CLTA, MPC2, FDPS, EIF4H, IST1, MTOR, H2BC15, PREPL, DLD, ATP1A2, MAP4, RAB3B, HSPA2, DNM3, ATP6V1E1, ALDH1A1, PNPO, CORO1B, PAFAH1B1, HRAS, CBR1, IAH1, CALB2, ESYT1, HIBADH, PSMB3, S100A10, COX4I1, RAB1B, PPIA, PCP4, PGD, ATXN10, PYGL, ACYP2, RAB6A, PLS3, RAB18, FASN, GPX3, APOA4, NUDC, ATP5MF, PYGB, ENOPH1, GRB2, RAB14, NONO, GIT1, ARF6, DARS1, PPID, COX5B, ARL8B, COX5A, CDS2, COPS8, GABARAPL2, DLG4, MSRB2, NDUFA12, ATP5F1A, LASP1, HNRNPK, EEF1A2, RAB3A, MAP2K2, SBDS, KRT14, CAPNS1, AP3M2, APOD, IDH1, HSPA9, GNAI1, ATP6V1G2, RPS27A, DYNC1I1, HSPA4L, CASKIN1, BIN1, RABGGTA, PGM2L1, MADD, ATP5PF, FIS1, GSTM5, APEH, C4BPA, NME2, NUDT4, CCDC91, SELENOW, HNRNPD, ADGRE1, BCAT1, PRDX2, ESD, NUCLEOLIN, ARF4, GNB5, INA, SLC3A2, DNAJC6, CUL5, DPP3, PHYHIPL, AIP, PPA1, CMPK1, PKM, H2BC5, LDHB, PRKAA1, PSMD2, MVK, GLRX3, PRPH, GNB2, PPP3R1, ATL1, H3C6, PITPNA, DNAJB11, FAHD2B, HSPD1, DLG2, CIAPIN1, MAP2K1, LIN7C, CRYBB1, RAB26, ACTA1, AKAP12, CNRIP1, NEFH, ALDH6A1, IMMT, PSME2, PPM1A, CSTB, ENO3, PRKAA2, PCCA, PLEKHO1, RAB8A, ARFGAP1, ARHGAP44, DPP6, RPLP1, ANXA5, SFXN3, METAP2, PFN2, IDH3G, RAN, SLC25A5, GOT1, RAP1GDS1, BRSK2, MAPRE1, ATP6V1C1, CD59, ASRGL1, QDPR, PPP1R7, ATIC, SLC25A18, AHSG, MPI
Column: NIHMS1537431-supplement-2.xlsx-All_Transportome_Proteins-Unnamed_0
Caption: RGC transportome, pooled from the ON, LGN, and SC samples (Figures 3A and 3B; **Table S1**)

Paper: PMC6707540 (part 1 of 4)
